Paper: PMC5225521
Source: Rummagene, which extracts columns of genes from supplementary tables. Genes are given as human symbols even where the study used another organism, and not in the table's order.

Column: 12864_2016_3428_MOESM9_ESM.docx-1-Primer_pair
Genes (16): AMIGO2, SKIL, IGFBP3, SMAD9, CBFB, ID2, LIN7B, SMAD4, GATA2, ZNF503, HIF1A, MBD2, SMAD6, NOG, PMEPA1, DLL1

Column: 12864_2016_3428_MOESM3_ESM.xlsx-T-47D-Gene
Genes (147): MRAS, PLD6, AKAP5, FGFR3, ID1, RGPD8, NOG, IL1R1, SAMD1, SPATA9, CA13, BMPR1A, PDE4A, ASPNAT, NEDD9, OVOL1, AQP1, SLFN5, KANK2, LYPD6, SMAD6, AP5B1, SLC16A8, MYLK, DLX2, SPHK1, MORN3, ST3GAL5, SMAD7, SPSB1, PABIR3, CRISPLD2, LEKR1, KCNB1, HES1, PTPRCAP, TNFRSF11A, BAMBI, CDYL2, PSPN, CFAP45, CHST3, CTSK, HOXC13, ADGRF1, SSTR2, RHOBTB3, RCAN3, BCAN, RASGRP1, FOXO1, CATSPERZ, NUAK1, CASZ1, GATA2, FAM78A, GPRIN1, MTERF4, SHISA2, SAMD11, F7, TSSK2, HOXB9, ZBED1, RASGEF1B, SKIL, DEFB132, PHEX, BMP8A, SH3RF1, RGPD2, EFNB2, FRAT1, INHBE, CBFA2T3, FGD5, CHN1, FZD1, ZNF620, FOS, FRMD6, MSN, ZFPM1, RASL11A, LRATD2, CDKN1A, CISH, ZNF827, ID3, RND1, SPMIP5, S100A14, TCF7, SLC34A3, CCDC85A, LIN7B, BCOR, RGL1, EGLN3, FLT1, EDN2, RGPD1, ANKRD1, CDH10, RGPD6, NKX1-2, FURIN, SPRY4, CYP1A2, HEY1, GPRC5A, KCNC4, ZNF503, ASPHD2, RAPGEF5, CYP1A1, RAPGEF2, DLX3, ATOH8, TYRO3, IGFBP3, RGPD5, HOXB6, GRHL3, NOL4L, DLL1, PIERCE2, CASTOR2, ID2, DUSP2, RHOU, DGAT2, HECA, BMF, SIX1, MOB3B, STON2, PGBD5, SMAD9, NR3C1, RGS9, DENND5B, DNAJC6, ZNF805, MAP3K5, ABCA1, BDKRB2

Column: 12864_2016_3428_MOESM4_ESM.xlsx-MDA-MB-231-Gene
Genes (52): AMIGO2, ZC3H6, HTR1D, GBP4, ATOH8, ELMO3, BHLHE41, ZNF546, GOLGA8S, FGGY, GOLGA8G, CGB2, NOSTRIN, NR3C2, SYT15, ID1, IFTAP, CGB8, GPRIN2, EVA1B, CGB7, ANKRD30B, SMAD6, PMEPA1, SKIL, N4BP3, GOLGA8Q, UCN2, COL1A1, BDKRB2, CGB1, PDGFB, HIC1, RNF144A, LRRC15, HECW1, BMF, CXCL1, FAM221A, NUAK2, BDKRB1, MAGI2, RAB6B, SMAD9, ID3, LBH, ADAM19, B3GALT5, ANGPTL4, CGB5, ID2, IL21R

Column: 12864_2016_3428_MOESM4_ESM.xlsx-T-47D-Gene
Genes (145): GPRC5A, ATOH8, IL1R1, FURIN, KCNB1, RGPD8, BDKRB2, PDE4A, FGFR3, LEKR1, SKIL, ST3GAL5, DUSP2, NR3C1, NUAK1, HOXB6, NKX1-2, FAM78A, ASPHD2, TYRO3, SLC34A3, KCNC4, KANK2, RGPD1, ZNF503, RAPGEF5, MYLK, FOS, MSN, CDH10, EFNB2, NOL4L, RGPD5, CYP1A2, BCOR, EDN2, RASGRP1, CYP1A1, HEY1, INHBE, DGAT2, CASTOR2, F7, MORN3, CHST3, ID1, BMP8A, PTPRCAP, SPHK1, CDKN1A, ZBED1, SAMD1, GPRIN1, ADGRF1, SHISA2, CBFA2T3, BAMBI, DEFB132, SIX1, PIERCE2, HOXB9, TNFRSF11A, HECA, AQP1, HOXC13, FOXO1, PABIR3, SAMD11, IGFBP3, HES1, BMPR1A, PHEX, ZNF827, CTSK, ASPNAT, RGL1, CISH, RASL11A, MRAS, ID3, SSTR2, CCDC85A, NOG, SPMIP5, SPRY4, LYPD6, ZNF620, ABCA1, SMAD6, S100A14, FGD5, DNAJC6, MOB3B, MAP3K5, RCAN3, CASZ1, CATSPERZ, SLC16A8, SMAD9, PSPN, MTERF4, SH3RF1, ZNF805, LIN7B, DLX3, DLL1, SMAD7, ANKRD1, CRISPLD2, STON2, EGLN3, SLFN5, FLT1, RGPD2, AP5B1, CHN1, RGPD6, RHOBTB3, DENND5B, AKAP5, RND1, PLD6, ZFPM1, CFAP45, BMF, OVOL1, CA13, TSSK2, DLX2, ID2, PGBD5, GATA2, RHOU, TCF7, FZD1, NEDD9, SPSB1, RGS9, FRMD6, GRHL3, CDYL2, RASGEF1B, RAPGEF2, FRAT1, LRATD2

Column: 12864_2016_3428_MOESM2_ESM.xlsx-MDA-MB-231-Gene
Genes (57): SYT15, SKIL, IFTAP, CGB5, HIC1, SMAD6, GOLGA8Q, ANGPTL4, LRRC15, CGB2, PDGFB, GPRIN2, FAM221A, NUAK2, N4BP3, NR3C2, ID2, SPDYE8, BDKRB2, BDKRB1, GBP4, CGB8, B3GALT5, ZNF546, BHLHE41, AMIGO2, CGB1, RBL1, ADAM19, ID1, CXCL1, FGGY, COL1A1, CGB7, GOLGA8S, EVA1B, LBH, PMEPA1, UCN2, PALM2AKAP2, IL21R, PGGT1B, ZC3H6, HTR1D, RNF144A, ATOH8, FAM25C, HECW1, RAB6B, ID3, ANKRD30B, NOSTRIN, BMF, SMAD9, ELMO3, GOLGA8G, MAGI2
